Paper: PMC5205612
Source: Rummagene, which extracts columns of genes from supplementary tables. Genes are given as human symbols even where the study used another organism, and not in the table's order.

Column: ajas-30-2-236.nxml--Genes
Caption: (Oligo 6.0; Molecular Biology Insights, Cascade, CO, USA) and the sequences were listed in **Table 2**  Primer pairs used in the real time-polymerase chain reactionEGFEGFRIGF-1IGF-1RMUC1MUC2OccludinClaudin-1ZO-1GAPDH
Genes (6): EGFR GAPDH MUC1 MUC2 TJP1 EGF
